Paper: PMC7197751
Gene lists read by software from the paper's tables and supplementary files (Rummagene). Names were converted to human gene symbols, whatever the organism studied; row order is not kept.

Column: fgene-11-00372.nxml--Gene_symbol
Caption: analysis with an FDR Q-value of < 0.1 identified 18 DEGs in grade 3 (1**2**)  Differentially characterized expressed genes between grade 4 and normal valves with high stringency criteria (FDR Q-value < 0.1)KCNQ5SLC1A3PDGFRLSNTB1CACNA2D1MPP6SCARA5TYW3MOB3BLOC 489911ERBB4SRSF2FAM174ACDR2RAI14CYR61LOC 479476CDKN1ABMP6KCNMB1ANGPT1NTRK3NLGN4XLRRC3BTPM2HTR2BCDKN2ACCL13LRRN1SERPINE1
Genes (29): CLEC3A, LRP1B, ALDH1A1, SNTB1, SCIN, BMAL2, CRISPLD2, WIF1, TMEFF2, BNC2, ADCYAP1, KCNQ5, OVGP1, NT5E, CILP, IGF2BP2, ATP8B1, GAP43, MFSD2A, GPER1, NME1, ARAP2, ADAM22, PTGFR, COL4A1, NKAIN2, ARGLU1, AFF2, LBH

Column: fgene-11-00372.nxml--Gene_symbol_1
Genes (27): PDGFRL, SLC1A3, BMP6, CACNA2D1, ERBB4, SNTB1, LRRC3B, CDKN1A, CDR2, SCARA5, FAM174A, TYW3, RAI14, KCNMB1, NLGN4X, CDKN2A, CCL13, SRSF2, NTRK3, MOB3B, HTR2B, ANGPT1, LRRN1, CCN1, SERPINE1, KCNQ5, TPM2
